Paper: PMC11824479
Source: Rummagene, which extracts columns of genes from supplementary tables. Genes are given as human symbols even where the study used another organism, and not in the table's order.

Column: BMRI2025-1717780.nxml-Table_5-Codes_of_isolates
Genes (5): CD82 CRYBG1 DENND2B MMP11 SDCBP
